Paper: PMC7395017
Gene lists read by software from the paper's tables and supplementary files (Rummagene). Names were converted to human gene symbols, whatever the organism studied; row order is not kept.

Column: 40265_2020_1349_MOESM1_ESM.docx-1-Unnamed_0
Caption: Supplementary material 1 (DOCX 17 kb)
Genes (10): STAT1, STAT5B, STAT4, JAK3, STAT5A, JAK1, STAT6, JAK2, STAT3, STAT2
